Paper: PMC9482072
Source: Rummagene, which extracts columns of genes from supplementary tables. Genes are given as human symbols even where the study used another organism, and not in the table's order.

Column: jmir_v24i9e29609_app1.docx-0-Items
Caption: reasonable discriminant validity [37]. For details of the measurement model analysis, please refer to **Multimedia Appendix 1**
Genes (7): SPTB, PNMA1, PNMA2, EPB41, SPTA1, PNMA3, C2
